Gene lists read by software from the paper's tables and supplementary files (Rummagene). Names were converted to human gene symbols, whatever the organism studied; row order is not kept.

Genes (5): ALKBH5, AURKA, METTL16, YTHDC1, YTHDF2
Column: 41420_2023_1620_MOESM1_ESM.docx-0-Gene_symbol
Caption: as an independent risk factor for predicting OS and RFS of HCC patients (Table **S4**)  supplementary information

Paper: PMC10541412
